Gene lists read by software from the paper's tables and supplementary files (Rummagene). Names were converted to human gene symbols, whatever the organism studied; row order is not kept.

Genes (1922): A2M, AADAC, AADACL2, AADAT, AASDHPPT, ABCA12, ABCA13, ABCC3, ABCD3, ABCE1, ABHD12B, ABHD17B, ABHD5, ABI2, ABLIM1, ABLIM2, ABTB3, ACAD9, ACAP3, ACAT2, ACBD3, ACKR3, ACOX2, ACP3, ACSL3, ACSL4, ACTR3, ADAM18, ADAM28, ADAMTS20, ADAMTS3, ADAMTS4, ADCY1, ADCY4, ADGRA3, ADGRD2, ADGRL3, ADH1A, ADH1C, ADH5, ADH7, ADI1, ADIRF, ADM, ADORA2B, ADORA3, ADSL, ADTRP, AEBP1, AFAP1L2, AFDN, AFG2A, AGL, AGPAT3, AGPAT5, AGPS, AGT, AHNAK, AHNAK2, AHRR, AICDA, AIDA, AIFM1, AIM2, AJUBA, AKAP13, AKIRIN1, AKR1B10, AKR1C1, AKR1C3, ALDH1A1, ALDH1A3, ALDH2, ALG6, ALOX12, AMOT, AMPD1, ANAPC5, ANAPC7, ANG, ANGPT1, ANGPTL5, ANK3, ANKIB1, ANKRD10, ANKRD17, ANKRD22, ANKRD35, ANKRD37, ANKS1A, ANLN, ANO1, ANO4, ANO8, ANXA2, ANXA3, ANXA5, ANXA7, ANXA8, ANXA9, AOPEP, AP1AR, AP1S2, APCDD1, API5, APIP, APOC1, AQP1, AQP3, AQP5, AQP9, AR, ARAP3, ARB2A, AREG, ARG1, ARHGAP11A, ARHGAP18, ARHGAP21, ARHGAP23, ARHGEF4, ARHGEF5, ARID1B, ARID5B, ARL1, ARL4A, ARL6IP1, ARL8A, ARMC1, ARMCX3, ARPC1B, ARPC5L, ARPP21, ARSG, ARVCF, AS3MT, ASAP1, ASAP2, ASAP3, ASB9, ASGR1, ASNS, ASNSD1, ASPH, ASPM, ATF2, ATG16L2, ATG4B, ATM, ATP11C, ATP13A5, ATP1B1, ATP2A2, ATP5PF, ATP6V0A1, ATP6V1B2, ATP6V1C1, ATP6V1C2, ATP6V1H, ATXN2, AUTS2, AXIN2, AZGP1, B2M, B3GALT4, B3GNT2, B4GALT5, B4GALT6, BAG1, BAIAP2, BAX, BBOX1, BCAN, BCL11A, BCL11B, BCL2A1, BCL2L10, BDKRB1, BDKRB2, BDP1, BEX5, BFAR, BICD1, BICD2, BIRC2, BIRC5, BLM, BLMH, BLTP1, BMAL2, BMP7, BNC1, BNIP3L, BORCS6, BPY2B, BRIP1, BSPRY, BTBD1, BTBD16, BTBD7, BTC, BTG3, BTN3A1, BUB1, BUB1B, C11orf52, C17orf58, C19orf33, C1GALT1, C1QA, C1QB, C1QL1, C1orf116, C1orf198, C2CD5, C3orf52, C5orf15, C5orf22, C7orf25, C8orf48, CA12, CA2, CA3, CA6, CAB39, CADM1, CADPS2, CALU, CAMK1D, CAMKK1, CAND1, CANX, CAPG, CAPNS2, CAPRIN1, CARD10, CARD18, CARD19, CARD8, CASD1, CASP2, CAST, CAV2, CAVIN1, CBFA2T3, CBFB, CBLB, CBR1, CBX3, CBX7, CCDC120, CCDC174, CCDC191, CCDC3, CCDC34, CCDC43, CCDC50, CCDC68, CCDC74B, CCDC80, CCDC93, CCL13, CCL19, CCL23, CCL27, CCN5, CCN6, CCNA2, CCNG1, CCNL1, CCPG1, CCR1, CCT5, CCT6A, CD164, CD1A, CD1B, CD1C, CD1E, CD209, CD24, CD34, CD36, CD3E, CD5L, CD72, CD83, CDC25A, CDC40, CDC50B, CDC5L, CDC6, CDC7, CDCA5, CDCA7, CDCP1, CDH1, CDH13, CDH19, CDH2, CDH22, CDH3, CDHR1, CDIN1, CDK11B, CDK17, CDK2AP1, CDK6, CDKL2, CDKL5, CDKN1C, CDKN2D, CDS1, CDSN, CEACAM1, CEACAM6, CEBPA, CEBPB, CEBPG, CEBPZ, CENPA, CENPF, CENPI, CENPK, CENPN, CENPP, CEP126, CEP170, CEP290, CEP55, CEP68, CERS3, CES5A, CFAP251, CFAP43, CFAP61, CFAP68, CFAP91, CFAP92, CFD, CFH, CFL2, CGGBP1, CGNL1, CGREF1, CH25H, CHD1L, CHD9, CHEK1, CHIC2, CHML, CHMP2B, CHMP4C, CHODL, CHORDC1, CIP2A, CISD1, CIT, CITED4, CKAP2, CKAP2L, CKAP4, CKB, CKMT1B, CKS2, CLCA2, CLDN1, CLDN12, CLDN5, CLDN8, CLEC3B, CLIC3, CLIC4, CLN8, CLXN, CMAS, CNBP, CNFN, CNN1, CNN3, CNNM4, CNOT1, CNTNAP3, COG6, COL11A1, COL11A2, COL12A1, COL13A1, COL17A1, COL18A1, COL21A1, COL22A1, COL24A1, COL27A1, COL4A5, COL4A6, COL6A1, COLEC11, COLGALT2, COMTD1, CORIN, CORO6, COX15, COX7A1, COXFA4L3, CPA3, CPAP, CPD, CPE, CPM, CPNE5, CPSF6, CPXM2, CR1L, CR2, CRABP2, CRCT1, CRIP1, CRISPLD1, CRNKL1, CRY2, CRYBG2, CRYM, CSAG2, CSAG3, CSGALNACT1, CSH1, CSNK1G3, CSPG4, CSRP2, CST6, CSTA, CSTB, CTHRC1, CTNNBIP1, CTSV, CUL4B, CUL5, CXADR, CXCL10, CXCL12, CXCL13, CXCL14, CYB5A, CYB5D1, CYB5R2, CYBB, CYP26B1, CYP2C18, CYP2C9, CYP2E1, CYP2J2, CYP2R1, CYP3A4, CYP3A5, CYP3A7, CYP4B1, CYP4F2, CYP4F3, CYP4F8, CYP4X1, DAAM1, DACH1, DACT1, DACT2, DARS2, DBF4, DCAF13, DCAF17, DCAF7, DCBLD2, DCK, DCLRE1A, DCLRE1B, DCN, DDR1, DDX17, DDX18, DDX24, DDX3X, DEFB1, DEFB103A, DEGS1, DEK, DENND2C, DEXI, DFFB, DGAT2, DGCR2, DGCR6L, DGCR8, DHCR24, DHCR7, DHFR, DHRS1, DHRS9, DHX15, DHX40, DHX9, DIAPH3, DKK3, DLC1, DLG2, DLG3, DLG5, DLGAP5, DLL1, DLX1, DMKN, DNA2, DNAH3, DNAI3, DNAJB2, DNAJB4, DNAJC10, DNM1L, DOCK10, DOCK3, DOCK7, DOK4, DPP6, DPY19L1, DPY19L3, DPY19L4, DSC1, DSC3, DSCC1, DSG1, DSG3, DSP, DST, DTL, DUOX1, DUSP1, DUSP14, DUSP6, DYNC1LI2, DYNLL1, E2F3, E2F5, E2F7, EAPP, ECHDC2, ECHDC3, ECSCR, ECT2, EDF1, EDN1, EDN2, EDNRB, EEIG1, EFHC2, EFNA1, EFNB2, EFS, EGFR, EGLN3, EIF2A, EIF2AK3, EIF2AK4, EIF3E, EIF4A2, EIF4B, EIF5B, ELAPOR2, ELF5, ELL2, ELL3, ELMOD1, ELOVL3, ELOVL4, ELOVL5, ELOVL7, EME1, EML4, EMP2, EMX2, ENC1, ENO3, ENOX2, ENTPD3, ENTPD6, EP400, EPAS1, EPB41L4B, EPCAM, EPHA3, EPHA4, EPHX2, EPN2, EPN3, EPS8, EPYC, ERAS, ERBB3, EREG, ERICH1, ERICH5, ERO1A, ESCO2, ESR1, ESRP1, ETNK1, ETS2, ETV1, ETV4, ETV5, EXO1, EXOC2, EXPH5, EZR, F11R, F13A1, FA2H, FABP5, FAM107A, FAM110A, FAM131A, FAM13C, FAM162A, FAM167A, FAM168A, FAM174A, FAM209B, FAM216A, FAM3C, FANCD2, FANCI, FAP, FASTK, FASTKD2, FASTKD3, FAXDC2, FBH1, FBLN1, FBXL16, FBXL17, FBXO3, FBXO36, FBXO5, FBXW7, FCER1A, FCGBP, FCGR2A, FCGR3A, FCGR3B, FCRL5, FDCSP, FERMT1, FERRY3, FGF13, FGF5, FGFBP1, FGFR2, FGFR3, FHL2, FHOD3, FIGN, FIGNL1, FKBP11, FLG, FLOT1, FLRT2, FLRT3, FMO2, FN1, FNDC1, FNDC3B, FOXC1, FOXP1, FOXQ1, FRZB, FTH1, FTHL17, FUCA2, FUT1, FUT2, FUT3, FYB1, FZD10, FZD3, FZD5, G2E3, G3BP2, G6PC1, GABBR1, GABRB1, GABRE, GABRG2, GALC, GALNT3, GALNT5, GALNT7, GAN, GAREM1, GAS2L1, GAS7, GATA3, GATM, GBE1, GBP1, GBP3, GCK, GCNT2, GDA, GDF11, GDPD2, GEMIN4, GFI1, GGCX, GGT1, GIPC2, GIT2, GJA1, GJB2, GJB6, GLCCI1, GLCE, GLDN, GLIPR2, GLIS1, GLRX, GLTP, GNAL, GNB1, GNG2, GNG7, GOLM2, GOLPH3, GOLT1B, GORAB, GP1BB, GPD1, GPLD1, GPR180, GPR34, GPR62, GPR65, GPR85, GPR87, GPT2, GRAMD1C, GREM2, GRHL2, GRHL3, GRK3, GSDME, GSPT2, GSTA2, GSTA3, GSTA4, GSTP1, GSTT1, GTF2A2, GTF2I, GUF1, GXYLT1, H2AC18, H2AC8, H2AJ, H4C2, H4C3, H4C4, HACD2, HACD3, HAL, HAO2, HAS3, HAUS5, HAUS6, HAVCR2, HCAR3, HDAC4, HDC, HDGFL3, HEATR1, HEBP2, HELZ, HES2, HES5, HHEX, HIP1R, HLA-DQA2, HLF, HLTF, HMCN1, HMG20A, HMGA2, HMGCR, HMGCS1, HMGN4, HMMR, HNMT, HNRNPA1, HNRNPA2B1, HNRNPD, HOMER2, HOMER3, HOOK1, HOXA7, HOXA9, HOXB7, HPGD, HPRT1, HPS3, HPS5, HRH1, HRK, HS2ST1, HS3ST1, HS6ST1, HS6ST2, HSD11B1, HSD17B1, HSD17B11, HSD3B1, HSDL1, HSP90AA1, HSP90AB1, HSPA13, HSPA4L, HSPB1, HSPD1, HSPH1, HYCC1, IARS2, ICAM1, ICAM5, ID1, ID2, IDE, IDNK, IFI27, IFI27L1, IFNLR1, IFT81, IGF2BP2, IGFBP7, IGFL2, IGLL1, IGSF11, IKBIP, IL11RA, IL13RA2, IL17D, IL18, IL1R2, IL1RAP, IL1RN, IL20RA, IL20RB, IL22RA1, IL36G, IL36RN, IL37, IL4R, IL6R, IL7R, ILF3, IMPA1, IMPA2, INAVA, INHBB, INPP5F, IPO5, IPPK, IQGAP2, IRF2BP2, IRF6, IRGC, IRX3, IRX4, IRX5, ISM1, ITGB3, ITGB3BP, ITM2A, ITM2C, IVL, JAK1, JAK2, JCHAIN, JDP2, JMJD1C, JUP, KBTBD2, KBTBD7, KBTBD8, KCNJ10, KCNJ2, KCNK1, KCTD1, KCTD11, KCTD4, KDELR2, KDF1, KHDC4, KHDRBS3, KIAA0513, KIAA0930, KIF11, KIF13A, KIF16B, KIF18A, KIF1B, KIF20A, KIF23, KIRREL1, KIT, KLF5, KLF6, KLF8, KLHL5, KLK1, KLK10, KLK11, KLK5, KLK7, KLK8, KMO, KMT2A, KMT2E, KNTC1, KPNB1, KRIT1, KRT1, KRT10, KRT13, KRT14, KRT15, KRT16, KRT17, KRT2, KRT23, KRT33A, KRT34, KRT5, KRT6B, KRT6C, KRT77, KRT78, KRT9, KRTCAP3, KRTDAP, LAD1, LAMA3, LAMB1, LAMB3, LAMB4, LAMC1, LAMC2, LAMP2, LAMP3, LAPTM4B, LAPTM5, LARS1, LATS2, LCE1E, LCE1F, LCE2A, LCE2B, LCE2C, LCE3B, LCE3D, LCN2, LCOR, LCORL, LDAF1, LDHB, LDLR, LEPR, LFNG, LGALS2, LGALS3, LGALS7, LGALSL, LGI3, LHFPL2, LILRB1, LIN7B, LIN7C, LINS1, LIPA, LIPC, LIX1, LMBR1, LMO1, LMOD3, LMTK1, LOC102724197, LOC389831, LONP2, LOXL3, LOXL4, LPGAT1, LPXN, LRATD1, LRP12, LRP4, LRPPRC, LRRC17, LRRC32, LRRC8A, LRRC8D, LRRCC1, LRRK2, LRRTM4, LSS, LUC7L3, LURAP1L, LY6D, LY6G6C, LY6K, LY96, LYNX1, LYPD1, LYPD3, LYPD5, LYPLA1, LYSMD3, LYSMD4, MAD2L1, MAF, MAGEA1, MAGEA10, MAGEA2B, MAGEC1, MAGED1, MAGI1, MAK16, MAL, MAL2, MALL, MAMLD1, MAN1B1, MAOA, MAP1B, MAP1LC3B, MAP3K20, MAP3K7CL, MAP4K4, MAP4K5, MAP7, MAPK13, MAPKBP1, MARVELD2, MATR3, MBOAT2, MCF2L, MCM10, MCM3, MCM8, MCPH1, MDM4, ME1, MED1, MED14, MED29, MEF2C, MEGF10, MELK, MELTF, MESD, METRNL, MFAP4, MFSD12, MGP, MGST1, MGST2, MIA, MICAL2, MICU3, MIER1, MKLN1, MLLT10, MMGT1, MMP12, MMP16, MND1, MNMIP1, MOGAT1, MPC1, MPP7, MPPED2, MPZL1, MPZL2, MRAS, MRPL42, MRPS6, MS4A4A, MSH6, MSMB, MSN, MSR1, MSRB1, MT1M, MT1X, MTBP, MTERF1, MTERF3, MTHFD1L, MTHFD2L, MTIF2, MTMR6, MTPN, MTR, MTRR, MTUS2, MUC1, MUC15, MUCL1, MVK, MYBL1, MYBPC1, MYBPH, MYH1, MYH3, MYL1, MYL6, MYLK, MYO10, MYO19, MYO5B, MYO5C, MYO6, MYOF, MYOT, NAE1, NAMPT, NANOG, NANOS1, NANP, NARS2, NAV2, NBEA, NBN, NBPF1, NBPF11, NBPF3, NCAPG2, NCAPH, NCBP2, NCEH1, NCOR1, NCS1, NDC80, NDFIP2, NEBL, NEDD1, NEDD4L, NEFL, NELL1, NEO1, NES, NET1, NETO2, NF1, NFIB, NFIX, NFKBIA, NFS1, NGEF, NGLY1, NHLRC2, NHSL3, NIBAN2, NIN, NIPAL2, NIPBL, NIPSNAP3A, NIT2, NLGN1, NLRP1, NLRX1, NMNAT3, NMU, NNT, NOD2, NOL11, NOLC1, NOM1, NONO, NOX4, NPEPPS, NPM1, NPR3, NPTX1, NPY1R, NR0B1, NR1D1, NR2F1, NRP2, NSD2, NSG1, NT5DC3, NTF4, NTN1, NTRK2, NUAK1, NUB1, NUDCD1, NUDT21, NUDT3, NUDT4, NUF2, NUFIP1, NUP133, NUP153, NUP160, NUS1, NXPE3, OCA2, OCIAD2, ODF2, OGA, OLFML2A, OMG, OPA1, OPLAH, OPN3, OPTN, ORC5, OSBPL10, OSBPL5, OSR2, OSTF1, OVOL1, OVOL2, P3H2, P4HA2, PACC1, PAIP1, PAK1IP1, PAK6, PALMD, PAPSS2, PAQR5, PARD6G, PARP1, PARPBP, PBK, PBX4, PCDH7, PCDH9, PCLAF, PCM1, PCNX4, PCSK2, PCSK5, PDE4B, PDGFRB, PDGFRL, PDIA4, PDPK1, PDZK1IP1, PEG10, PER2, PERP, PFAS, PFKM, PGAP4, PGBD1, PGLYRP4, PHACTR1, PHC1, PHF14, PHF20L1, PHF8, PHLDA1, PHLDA2, PHPT1, PHTF1, PHTF2, PIERCE2, PIGM, PIK3C2G, PIKFYVE, PIM1, PIMREG, PIP4P2, PKD2, PKDREJ, PKHD1, PKP3, PLA1A, PLA2G3, PLA2G4A, PLA2G4B, PLAC8, PLAG1, PLAGL1, PLAT, PLD1, PLD4, PLEK2, PLEKHA1, PLEKHA7, PLEKHA8, PLEKHG3, PLEKHG5, PLEKHM1, PLK1, PLP1, PLPP3, PLPPR4, PLPPR5, PMVK, PNPLA3, PNPT1, PNRC1, POC1B, POF1B, POGLUT2, POLQ, POLR1B, POLR2B, PON3, POPDC3, POT1, POU2AF1, PPARGC1A, PPAT, PPFIBP1, PPHLN1, PPIC, PPIL1, PPL, PPM1B, PPM1E, PPM1H, PPP1CC, PPP1R14C, PPP1R3B, PPP1R3C, PPP1R9A, PPP2R2C, PPP2R3A, PPP4R3B, PPP6R1, PRC1, PRDM13, PRDX2, PREPL, PRKACB, PRKAG3, PRKCI, PRKD1, PRKDC, PRMT6, PRPS2, PRR11, PRR15L, PRRC2C, PRRX2, PRSS2, PRSS22, PSD3, PSMB7, PTGDS, PTGES3, PTGS1, PTN, PTPN13, PTPN21, PTPN3, PTPRE, PTPRF, PTPRS, PUDP, PUM2, PUS7, PUS7L, PXK, PYHIN1, PZP, R3HDM1, RAB11A, RAB11FIP1, RAB11FIP4, RAB14, RAB25, RAB31, RAB3D, RAB3GAP1, RAB7B, RABAC1, RABEP1, RAD18, RAD21, RAD54B, RAD54L, RALBP1, RANBP17, RAP2B, RAPGEFL1, RASA4, RASAL2, RASEF, RASGEF1C, RASIP1, RASSF4, RASSF8, RBM25, RBM26, RBP1, RCAN1, RCAN3, RCN1, RCN2, RDH12, RDX, REXO2, RFC4, RFPL2, RFTN2, RFX2, RGS12, RGS22, RHBDL2, RHEX, RIC3, RIPK4, RIPOR2, RLBP1, RNASE2, RNF114, RNF126, RNF128, RNF138, RNF150, RNF2, RNH1, ROCK1, ROCK2, ROPN1, ROPN1B, RORA, RPL22, RPL35, RPL7A, RPN2, RPRML, RPS6KC1, RRAGB, RRM2, RRN3, RRS1, RSPH1, RSPO1, RTCB, RTKN2, RTL6, RTTN, RUFY2, RUMY1, RUNX1T1, RUSC2, RWDD4, RXRA, S100A1, S100A14, S100A16, S100A2, S100A7, S100A7A, S100A8, S100A9, S100P, S1PR5, SACS, SAMD9L, SAMHD1, SAMSN1, SASH1, SASS6, SAXO6, SBNO1, SCARA5, SCARB1, SCEL, SCGB1D1, SCGB1D2, SCN11A, SCRN2, SDC1, SDCBP, SDF4, SDR16C5, SEC14L3, SEC23IP, SECISBP2, SEH1L, SEMA3A, SEMA3D, SEMA6A, SEPTIN7, SERP1, SERPINA12, SERPINB13, SERPINB2, SERPINB3, SERPINB4, SERPINB5, SERPINB7, SERPINB8, SERPINE2, SERTAD4, SESTD1, SF1, SF3B5, SFRP4, SGCD, SGCE, SGK1, SGMS1, SGPP2, SH2B3, SH3BGRL2, SH3D19, SH3KBP1, SH3TC2, SHC4, SHCBP1, SHMT2, SHPRH, SHROOM2, SIX4, SKA1, SKA2, SKA3, SLC10A3, SLC16A12, SLC16A14, SLC16A5, SLC16A6, SLC19A3, SLC20A1, SLC22A23, SLC22A3, SLC24A3, SLC24A4, SLC25A13, SLC25A2, SLC25A25, SLC25A36, SLC26A7, SLC2A1, SLC2A13, SLC2A4RG, SLC30A9, SLC31A2, SLC34A2, SLC35B4, SLC37A3, SLC38A1, SLC38A2, SLC39A2, SLC40A1, SLC43A3, SLC46A2, SLC4A10, SLC5A1, SLC60A1, SLC6A14, SLC6A15, SLC71A1, SLC71A2, SLIT2, SLITRK6, SLPI, SLURP1, SMAD1, SMARCC2, SMC3, SMC4, SMCHD1, SMIM29, SMOC2, SMPD3, SMPDL3A, SMPX, SMS, SMYD1, SNAPC3, SNRK, SNRPE, SNTB1, SNTB2, SNX10, SNX21, SNX4, SOCS6, SOD3, SOHLH1, SORBS1, SORL1, SOX11, SOX2, SOX7, SP5, SPACA9, SPATA18, SPATA2L, SPCS2, SPDL1, SPINK1, SPINK5, SPINT2, SPP1, SPRED1, SPRR1A, SPRR1B, SPRR2B, SPRR2D, SPRR2G, SPRR4, SPRY2, SPRY4, SPTA1, SPTLC3, SPTSSB, SPTY2D1, SQOR, SREBF1, SREK1, SRPK2, SRRM1, SRSF1, SRSF10, SRSF7, ST13, ST3GAL5, ST3GAL6, ST6GAL1, ST6GALNAC2, STAR, STARD13, STARD3NL, STARD5, STAT1, STAT5A, STAU1, STEAP1, STIM2, STK17A, STK4, STMN2, STON1, STRADB, STRIP2, STX7, STYK1, SUCNR1, SULF1, SULT1E1, SULT2B1, SUMO3, SYNCRIP, SYNE2, SYNGR2, SYNJ1, SYNM, SYNPO2L, TAC1, TACC2, TACSTD2, TADA1, TAF1A, TAF9B, TAOK1, TARDBP, TBC1D24, TBC1D3, TBC1D31, TBC1D4, TBC1D8, TBL1XR1, TBX1, TBX2, TC2N, TCERG1L, TCF19, TCF25, TCF4, TES, TEX261, TFAP2B, TFB2M, TFCP2L1, TFEC, TGDS, TGM1, THAP10, THAP12, THBD, THBS2, THBS4, THSD4, THUMPD1, TIA1, TIGD7, TIMP3, TIPARP, TIPRL, TLN2, TLR4, TLR7, TM7SF2, TM7SF3, TM9SF2, TMC5, TMED10, TMED5, TMEM125, TMEM135, TMEM154, TMEM187, TMEM204, TMEM230, TMEM254, TMEM263, TMEM33, TMEM45A, TMEM45B, TMEM64, TMEM67, TMEM79, TMEM97, TMEM98, TMPO, TMPRSS11F, TMPRSS4, TMT1A, TMX3, TNFRSF21, TNFRSF25, TNFSF4, TNS3, TNS4, TOB1, TOLLIP, TOM1L2, TOMM20, TOMM70, TOP2A, TOPBP1, TOR1AIP1, TP53AIP1, TP53RK, TP63, TP73, TPD52L1, TPPP3, TPRG1, TPST1, TRAM1, TRAM2, TRDMT1, TRIB2, TRIM2, TRIM29, TRIM37, TRIM38, TRIM44, TRIM49, TRIM7, TRIM9, TRO, TRPM8, TSC22D2, TSLIG3A, TSPAN3, TSPAN5, TSPAN6, TSPYL5, TSR1, TTC17, TTC3, TTC39A, TTC7A, TTC7B, TTN, TUBA4A, TUBA8, TUBB, TUBB2A, TUBB3, TUBB4B, TUBB6, TUFT1, TUG1, TUSC3, TWIST2, TXN, TXNDC5, TYMS, TYRP1, TYW3, UBAC1, UBC, UBE2C, UBE2D1, UBE2N, UBE2T, UBR4, UBR5, UBXN4, UFM1, UGCG, UGGT1, UHRF1, ULK1, UNC5B, UNC93A, UNKL, USP14, USP15, USP34, USP46, USP8, UTP25, VAMP8, VANGL1, VAV3, VCAM1, VCX, VIPR1, VIT, VLDLR, VNN2, VPS13D, VPS54, VSNL1, VWA5A, VWC2, VXN, WARS1, WASF2, WDFY1, WDFY2, WDFY3, WDHD1, WDR3, WDR5B, WDR72, WFDC5, WHRN, WIF1, WNK4, WNT11, WNT16, WNT3, WNT4, WNT5A, XG, XKRX, XPO1, XPOT, YEATS4, YIPF4, YOD1, YTHDC2, ZBED4, ZBTB2, ZBTB33, ZBTB34, ZBTB38, ZBTB41, ZBTB43, ZBTB44, ZC3H12A, ZC3H6, ZC3H7A, ZDHHC11, ZEB2, ZFP1, ZFP36L1, ZFP36L2, ZFR, ZFYVE21, ZKSCAN7, ZMYM2, ZMYM4, ZNF106, ZNF143, ZNF146, ZNF175, ZNF180, ZNF181, ZNF185, ZNF215, ZNF227, ZNF229, ZNF23, ZNF24, ZNF26, ZNF264, ZNF273, ZNF281, ZNF283, ZNF3, ZNF302, ZNF318, ZNF365, ZNF404, ZNF449, ZNF45, ZNF451, ZNF473, ZNF512, ZNF559, ZNF562, ZNF606, ZNF616, ZNF644, ZNF664, ZNF697, ZNF708, ZNF750, ZNHIT6, ZSCAN29, ZZZ3
Column: 12916_2017_851_MOESM1_ESM.xls-S13-Unnamed_2

Genes (760): AADAC, AADACL2, AADAT, ABCA12, ABCD3, ABHD12B, ABHD17B, ABHD5, ABTB3, ACAP3, ACP3, ADAMTS20, ADAMTS5, ADCY1, ADGRL3, ADH7, ADM, ADORA2B, ADTRP, AGA, AGPAT5, AGT, AHNAK, AHNAK2, AJUBA, AK5, AKR1B10, AKR1C1, AKR1C3, AKTIP, ALDH2, AMPD1, ANGPT1, ANK3, ANKRD22, ANKRD35, ANKRD37, ANO4, ANXA2, ANXA3, ANXA8, ANXA9, AOPEP, AP1S2, APCDD1, AQP3, AQP9, AREG, ARG1, ARHGEF5, ARID5B, ARIH1, ARL4A, ARPP21, ASB5, ASPM, ATP1A2, ATP6V0E1, ATP6V1C2, AZGP1, BANK1, BAX, BBOX1, BCAN, BCL2L10, BDKRB1, BICD2, BLM, BMP7, BNC1, BSPRY, BTG3, BUB1B, C19orf33, C1QL1, C1orf116, C21orf91, C3orf52, CA12, CA2, CA3, CA6, CAMK1D, CAPNS2, CARD10, CARD18, CAV1, CAV2, CCDC3, CCDC34, CCDC80, CCL13, CCL18, CCL27, CCN6, CD109, CD19, CD1A, CD1B, CD1E, CD24, CD36, CD5L, CD81, CD9, CDC40, CDC50B, CDC6, CDCA7, CDH1, CDH13, CDH19, CDKL2, CDS1, CDSN, CEBPA, CELSR1, CENPF, CENPK, CENPP, CEP55, CERS3, CFAP251, CFAP263, CFD, CFH, CFHR3, CGREF1, CH25H, CHI3L2, CHIC2, CHMP2B, CHRNA9, CILP, CIP2A, CISD1, CIT, CKMT1B, CLCA2, CLDN1, CLEC3B, CLIC6, CNFN, COL11A2, COL13A1, COL17A1, COL4A5, COL4A6, COLEC11, CORO6, COXFA4L3, CPA3, CPM, CPNE5, CR2, CRABP2, CRCT1, CRYBG2, CRYM, CSAG2, CSAG3, CSNK1A1, CSRP2, CST6, CSTA, CSTB, CTNNBIP1, CTSV, CXADR, CXCL13, CXCL14, CXCL3, CXCR5, CYB5D1, CYP26B1, CYP3A4, CYP3A5, CYP4B1, CYP4F3, DACT1, DACT2, DAZ2, DAZL, DCLRE1A, DCN, DDX18, DEFB1, DEFB103A, DEGS1, DENND2C, DGAT2, DGCR6L, DHCR24, DHRS9, DKK3, DLL1, DMKN, DNAI3, DNM1L, DSC1, DSC3, DSCC1, DSG1, DSG3, DSP, DST, DSTYK, DTL, DUOX1, DUSP1, DUSP14, DYNC1LI1, E2F3, E2F7, E2F8, ECT2, EDN1, EFNB2, EGFR, EGLN3, EIF2A, ELF5, ELMOD1, ELOVL4, ELOVL7, EME1, EMP2, ENO3, EPAS1, EPB41L4B, EPHA3, EPHA4, EPN3, EPS8, EREG, ESCO2, ESRP1, ETS2, EXO1, EXPH5, F11R, F13A1, F2RL2, FABP5, FAM167A, FAM89A, FANCD2, FANCI, FBXO36, FBXW7, FCER1A, FCGBP, FCGR3A, FCRL1, FCRL5, FDCSP, FERMT1, FGF13, FGFBP1, FGFR2, FGFR3, FIS1, FLG, FLRT3, FOS, FOSB, FOXQ1, FTL, FUT2, FUT3, FZD10, FZD3, GABRE, GADD45A, GALNT3, GAN, GATA3, GCK, GDA, GIT2, GJA1, GJB2, GJB6, GLDN, GLTP, GNG7, GPD1, GPR87, GRAMD1C, GRHL2, GRHL3, GSTA4, H4C2, H4C3, H4C4, HAL, HAS3, HCAR3, HDC, HEBP2, HES2, HIGD1A, HLA-DQA1, HLA-DQA2, HLF, HMGA2, HMGCS1, HMMR, HOMER2, HOOK1, HOXA9, HPGD, HPS5, HS3ST2, HS6ST2, HSD17B1, HSPA4L, HSPB1, HSPB2, HSPD1, ID1, IDE, IFI27, IFI27L1, IFT57, IFT81, IGFBP7, IGFL2, IL18, IL1R2, IL1RN, IL20RA, IL20RB, IL22RA1, IL36G, IL36RN, IL37, IMPA2, INAVA, INHBB, INPP5F, IPPK, IQGAP2, IRGC, IRX3, IRX4, ISM1, ITM2A, IVL, JCHAIN, KCNK1, KCNS3, KCTD11, KCTD4, KDF1, KIF11, KIT, KLF5, KLHL23, KLK1, KLK10, KLK11, KLK5, KLK7, KLK8, KNTC1, KRT1, KRT10, KRT14, KRT15, KRT16, KRT17, KRT2, KRT23, KRT33A, KRT5, KRT6B, KRT6C, KRT75, KRT77, KRT78, KRTDAP, LAD1, LAMA3, LAMB3, LAMB4, LAMC2, LAMP3, LCE1E, LCE1F, LCE2A, LCE2B, LCE2C, LCE3B, LCE3D, LCN2, LDLR, LGALS3, LGALS7, LGALSL, LGI3, LIN9, LIPC, LMOD3, LMTK1, LNX1, LOC389831, LOXL3, LRATD1, LRP12, LRRTM4, LY6D, LY6G6C, LY6K, LY75, LYPD3, LYPD5, MAGEA1, MAGEA10, MAGEC1, MAL, MAL2, MALL, MAN1B1, MAP1LC3B, MAP7, MAPK13, MARVELD2, MASP1, MBOAT2, MCM10, ME1, MERTK, METRNL, METTL9, MFSD12, MGST1, MICAL2, MMP10, MMP16, MNMIP1, MPPED2, MPZL2, MRGPRX3, MSMB, MTBP, MTERF1, MTHFD2L, MUC15, MUCL1, MYBL1, MYBPC1, MYF6, MYH3, MYL1, MYL6, MYO5B, MYO6, NCS1, NDFIP1, NDRG1, NEBL, NEDD4L, NHLRC2, NHSL3, NIN, NIPSNAP3A, NLRX1, NMNAT3, NMU, NPR3, NR2F1, NR4A3, NSG1, NT5E, NTN1, NTRK2, NUAK1, NUDCD1, NUDT11, OCA2, OCIAD2, ODF2, OGT, OLFML2A, OSR2, OVOL1, PAK6, PARD6G, PARPBP, PCLAF, PCSK2, PDZK1IP1, PERP, PGAP4, PGLYRP4, PHF20L1, PHF6, PHF8, PHLDA1, PHLDA2, PHPT1, PI3, PIK3C2G, PIM1, PIMREG, PKP3, PLAG1, PLAT, PLD4, PLEK2, PLK1, PLPP3, PLPPR4, POF1B, POLQ, POLR1B, PON3, POU2AF1, POU2F1, PPARGC1A, PPFIBP1, PPP1R14C, PPP1R3C, PPP1R7, PPP1R9A, PPP2R2C, PRC1, PRDM13, PRDX1, PREPL, PRKAG3, PRKCI, PRP4K, PRR11, PRRX2, PRSS2, PRSS22, PTGDS, PTGR1, PTGS1, PTN, PTPN13, PTPN21, PTPN3, PTPRE, PTPRF, PTPRS, PTTG1, PUS7, QPCT, RAB11A, RAB11FIP1, RAB11FIP4, RAB18, RAB1A, RAB25, RAB2A, RAB31, RABEP1, RAD18, RAD54B, RAD54L, RAPGEFL1, RASAL2, RASEF, RASIP1, RBM12B, RBM3, RBMS3, RDH12, RGS2, RHBDL2, RIC3, RLBP1, RNASE1, RNF2, RNH1, RORA, RSPO1, RSRP1, RTTN, S100A14, S100A2, S100A7, S100A7A, S100A8, S100A9, S100P, S1PR5, SACS, SAMD9L, SASH1, SASS6, SCEL, SCHIP1, SCRN2, SCUBE2, SDC1, SDR16C5, SELE, SEMA3D, SERP1, SERPINA12, SERPINB1, SERPINB13, SERPINB2, SERPINB3, SERPINB4, SERPINB5, SERPINB7, SERPINE2, SERTAD4, SFRP4, SGPP2, SH3TC2, SINHCAF, SIX4, SKA3, SLC16A14, SLC16A6, SLC19A3, SLC1A4, SLC20A1, SLC22A23, SLC22A3, SLC24A3, SLC24A4, SLC26A7, SLC2A1, SLC31A2, SLC39A2, SLC46A2, SLC6A14, SLC7A11, SLITRK6, SLPI, SMARCC2, SMC4, SMPD3, SMPDL3A, SMPX, SMYD1, SNCA, SORBS1, SORL1, SOX11, SOX2, SOX7, SP5, SPATA18, SPINK5, SPINK6, SPINT2, SPP1, SPRR1A, SPRR1B, SPRR2B, SPRR2D, SPRR2G, SPRR4, SPTA1, SPTLC3, SPTSSB, SRSF7, ST8SIA1, STMN2, STXBP6, STYK1, SULF1, SULT2B1, SYNPO2L, TACC2, TACSTD2, TARDBP, TBC1D8, TCERG1L, TCF19, TFAP2B, TFCP2L1, TGM1, THAP10, THBD, TIA1, TIMELESS, TMC5, TMEM125, TMEM154, TMEM45A, TMEM45B, TMEM79, TMOD4, TMPRSS11D, TMPRSS4, TNS4, TP63, TPM1, TPPP3, TPRG1, TRIM29, TRIM49, TRIM7, TRMT9B, TRO, TRPM1, TSPYL5, TTC39A, TTN, TUBA4A, TUBB2A, TUBB3, TUBB4B, TUBB6, TUFT1, TVP23B, TWIST2, TXN, TYRP1, TYW3, UBE2C, UCHL3, UGCG, UHRF1, UNC93A, VAMP8, VCX, VCX2, VCX3A, VIPR1, VSNL1, VWC2, VXN, WDHD1, WDR72, WFDC5, WHRN, WNT11, WNT3, WNT4, WNT5A, XG, XIRP2, XKRX, ZBTB34, ZC3HAV1L, ZMYM4, ZNF112, ZNF182, ZNF185, ZNF215, ZNF229, ZNF26, ZNF284, ZNF550, ZNF572, ZNF606, ZNF680, ZNF750, ZNG1B, ZRANB2
Column: 12916_2017_851_MOESM1_ESM.xls-S14-Unnamed_2

Paper: PMC5458482 (part 3 of 7)
